Paper: PMC1560170
Gene lists read by software from the paper's tables and supplementary files (Rummagene). Names were converted to human gene symbols, whatever the organism studied; row order is not kept.

Column: 1471-2105-7-384.nxml--Cluster1
Caption: 15 gene members corresponding to the transcription factor genes FOXO3A, MAX, SP3, STAT3, and TGIF**2**  Significant TFBS of PTM subclusters from the AML data setFOXO3AMAXSP3STAT3TGIF2
Genes (5): FOXO3, MAX, SP3, STAT3, TGIF2
